Paper: PMC8424950
Gene lists read by software from the paper's tables and supplementary files (Rummagene). Names were converted to human gene symbols, whatever the organism studied; row order is not kept.

Column: 12915_2021_1137_MOESM10_ESM.xlsx-proteinGroups-Gene_names
Caption: Additional file 10. KDELR-BioID Mass Spectrometry Data
Genes (946): ALG1 PCCB TUBB GNAS UQCRC1 MRI1 FANCI SLC25A12 CAND1 TUBA4A ABCF2 RPS6KA3 PFKL ELP1 RPS11 TOE1 ATIC RPS8 FKBP4 ADAM9 PON2 LEMD3 HNRNPA1 NSUN2 TBC1D4 RSL1D1 SOAT1 NQO1 SDHA MBOAT7 HSPA9 MAP2K3 FSTL4 MYCBP2 CACYBP TOMM40 STOML2 ESYT2 COPB2 RPL31 IRS2 DDX17 HSD17B4 NUMA1 PLEC PSMC3 NNT FBXO30 CPT1A CDC16 FARSB TRIP6 RPL14 IARS1 RPL28 PSMD14 SEC24C OGDH TUBB3 EPB41L2 VPS45 IGF2R TMEM165 SNX2 NAA15 NUP93 RAB14 HNRNPU MYBBP1A MISP HSD17B10 VARS1 GOPC DIS3 DDX6 AHNAK2 SEC63 MRTFB RPS24 CUL3 SMC1A POLA1 AHSA1 FAM91A1 SRP68 PLOD1 RPN1 ACSL3 DLAT PLK1 ARFGAP2 CSTPP1 MCM5 FASTKD4 WASHC5 GTF3C4 EIF2S1 USO1 GNB2 CPNE1 MRPL37 PAF1 COPA CTNNBL1 PIGS MON2 ATP6AP2 RPN2 CSDE1 TOP2A RPL4 NOP58 SSRP1 ARFGAP3 PDE3A GOLGA3 KPNB1 CTPS1 SLC3A2 PSMC5 KPNA2 SLC16A1 WLS ARHGEF2 BRIX1 POLR2B GSK3B IPO5 SMC2 ATG9A PABPC4 BIRC6 CNBP ILK FLOT2 DDX46 CCT4 ATP1A3 SFPQ ITGA2 NOB1 DNAJC10 MYO1C MRPS22 DNAJC11 HNRNPA2B1 PPP2R1A PIK3R4 NONO MCM3 HNRNPM DSG2 GTF2I TKT SRM CCT7 TNPO1 PRKDC EIF2D CPSF7 USP14 DARS2 PLXNB2 PSMC4 ASCC3 DCTN1 STRAP ARCN1 EIF2B3 MATR3 CLCC1 ARFGAP1 TRAP1 SEC24A EIF4G2 RANBP2 ADRM1 ALDOA RUVBL2 MYO1B RPA1 SEC23IP CSE1L ATP7A ACACB OGA CPD P3H3 WNK1 SLC2A1 MCCC1 TMEM87A EXOSC10 ABCC1 RPS4X RPL11 IMMT GTPBP4 ATP2B4 NARS1 KIF11 DNAJA1 DNM2 ALDH3A2 SCYL1 FLAD1 HK1 PALLD PRPSAP1 ITPR3 RPL15 MYO1E DYNC1LI2 LPCAT1 ITGA5 MTCH1 HNRNPC SLC25A13 ZFR MYO10 EEF1G MSH6 RCC2 DSG1 LARS2 IPO4 OSBPL9 LMNB1 CYFIP1 ZMPSTE24 SLC25A10 DSP NDRG1 BLVRA RHOT2 RBM15 DDX5 NCAPG NPM1 GCLM WDR3 BCKDHA LIMA1 RICTOR GRWD1 RPS3 GTF3C3 RPL35A ZNF326 GPI ACTN4 NAT10 SMPD4 HADHA TECR PYGL CNP DRG2 SFXN3 NSF EIF5B VANGL1 MAP4 PSMD7 UBE2O UQCRC2 FNDC3B PKN2 NUP153 GLG1 TRIP11 EMC1 DNMT1 CCAR2 PSMD6 CKAP5 LONP1 POLD1 VCL UNC45A PGK1 CUL4B IPO11 STT3B SCFD1 CCT2 MCMBP NUP98 ABCB6 TACC1 RO60 NUP188 PDCD6IP PTPN1 GCN1 ITGA3 SLC35B2 PDLIM7 OXSR1 SMARCA1 FARSA EPB41L1 SNX1 ERLIN1 DARS1 PRPF19 MCCC2 ABCF3 RPL27 KDM1A SCYL3 ITGAV RPL10 ACO2 EIF3A RAD50 NCBP1 SRPRB CALR MSH2 ARHGEF1 PIGK MAGT1 GYS1 ANKZF1 MMS19 SLC12A7 ANLN TRIP13 EHD2 HADHB GORASP2 COPE RBM14 CBS EIF3D ADD1 BSG MKI67 HBS1L TIMM50 SLC1A5 RPS13 ILF3 ARFIP1 SPCS2 SERPINH1 ANKFY1 CAP1 IMPDH2 ATP6V1C1 AHCYL1 CCT3 STXBP1 TGM2 CUL4A MTPAP GOLGA2 UBXN4 SPTAN1 KIF2A ARHGAP1 PDLIM5 KPNA1 LIG3 HUWE1 TMEM33 EIF3L SMARCA5 PDHB SEL1L KPNA6 HSP90AB1 PPP6R3 P4HA1 RPL13 POR SF3B1 MAP2K1 MDN1 RPL5 FASTKD2 ATP5F1B RPL18A ATL2 DHX15 USP10 NCLN SLC7A11 SKIC2 MYH9 HSPD1 EGFR ELAVL1 PSMD12 CKAP4 AP2M1 AP3M1 POLR1C SF3A2 NDC1 ACBD3 PDCD11 SMARCAD1 AP2A2 ACACA CPSF3 CCAR1 GTF3C5 PUF60 LRPPRC PLD3 GSPT1 ALDH18A1 GPRC5A CUL1 CAVIN1 EEFSEC UGGT1 ITGB1 EPRS1 ATP2B1 THOC2 VIM KIF5B SLC12A2 CDKN2AIP SLK RRBP1 SHMT2 PUS7 RBM12B DRG1 P3H2 TRAM1 EDC4 CLPTM1L PLEKHA5 IQGAP1 TM9SF3 EIF2A HTT PRKCA YKT6 CRTAP VCP PSMD3 CCT8 TPI1 ITPRIP PSMD5 DDX21 DPYSL2 DDX18 DDX39A RPS15A EIF3F MTHFD1L HNRNPL TMF1 EPHA2 NIBAN2 SLC25A5 MTHFD1 SIN3A HDLBP NUCLEOLIN EIF4A3 EED USP39 FSCN1 HNRNPH3 FXR1 HNRNPUL1 GOLGB1 CKB AP2A1 PWP2 SLC38A1 NOP2 TFRC FUBP3 UTP6 ITPR1 LMF2 SEC24B EIF4A1 RPS6 TBL2 SAMD9 RAB3GAP1 ZC3HAV1 KDM2A VTA1 GANAB NCKAP1 AIFM1 PDHA1 SEC23A SQSTM1 PHB2 GART RAN HSPB1 EXOC4 DNAJC13 MPRIP CHD4 HSPA4 KDM3B LAMA5 RPS7 MFN2 CDC37 HLTF XRN2 RPL8 IGF2BP1 UBE4B MRPS30 RPS2 WARS1 TRIM25 DDX39B RPL34 TRIM28 AP1M1 METTL13 SUCLA2 FASN DIAPH1 PSMD13 OSBPL8 TPR IPO9 ATP13A1 NOL11 ATP5F1C CNOT1 TNS4 CTNNB1 SKIC3 PTK2 KARS1 WDCP UGDH SMC4 TRIO NAE1 H1-5 ANTXR1 CPS1 RPL12 AP3D1 PIGT LAS1L HYOU1 GBF1 PRPF6 NUP160 PDE4D GNAI2 UBR4 SAE1 KYNU PMPCB DDX54 HSPA8 EMD EIF5 FERMT2 PRDX6 CAD NT5DC2 AP3B1 WDR11 RAB2A GAPVD1 TMED10 KIF20A CDK6 DLD OGT ASPH VDAC2 POLR2A LMAN1 PCBP1 ELAC2 YME1L1 PRPF8 SART3 CLTC ATP5F1A NOL10 EIF2AK2 DHX9 TUFM TRMT10C MTA2 RPS3A GLS ATP6V1A NUP210 EIF3M STOM SND1 ATXN10 AQR NSDHL PSMC1 TUBB6 ESYT1 EEF1D TBL3 SPTLC1 GFPT1 LDHA VDAC1 SPAG9 ABCD3 EIF3I CLPTM1 ABCF1 COLGALT1 ACOT9 RPL7 SEC16A DDX60 UBLCP1 FAF2 RNF213 NR3C1 APEX1 EIF4G1 DDX24 PGRMC2 WASHC4 RPS14 XRCC6 NUP133 CPNE3 MCM6 HSPH1 INA POLRMT HSP90AA1 TP53BP1 G6PD ATP2A2 STX5 RBM28 EIF2S2 DDX50 FBL MSN PHGDH HK2 SFXN1 SLC38A2 DDX52 LARS1 FOCAD PARP1 PRPF31 PCBP2 HTATSF1 GAPDH RAB7A UPF1 GLYR1 KRT18 RARS1 QRICH1 HM13 PDIA3 RAB3GAP2 HACL2 RACK1 DDOST MCAM ABCD1 IGF2BP3 AAAS RTCB MAP2K2 SLC25A6 RPL18 GMDS HAT1 AP1G1 GALNT2 USP47 COPG1 FOXK1 CD55 IARS2 GOLGA4 INPPL1 RRM1 NDUFS1 HNRNPH2 HNRNPK ADD3 CORO1C MYOF HNRNPA0 AUP1 PTDSS1 FAM120A RPL30 PSMC6 DHX29 ACOT7 BZW1 CCT5 SEC23B XRCC5 AARS1 HNRNPH1 RPSA XPO1 RUVBL1 OSBPL10 GMPS RALY ANXA1 USP19 RCL1 RAB10 UNC13D NUP107 MCM2 MTDH MLKL AGRN DYNC1H1 SLC7A5 SACM1L SURF4 GEMIN5 AHNAK ADAR COASY MAPRE2 NMD3 TMPO GEMIN4 EIF3B ZNF622 POLD2 NXF1 RPL6 CCT6A SEC24D UGP2 WDR75 FLNB SUPT5H PFKM LBR TUBGCP3 SVIL TM9SF2 KTN1 TES RPS23 ABCB7 ATL3 KDELR1 PPA1 RABGAP1 YTHDC2 NUDC TLE3 ANXA5 TTLL12 TRNT1 PAICS NUP85 CTBP2 ITGB4 PDXDC1 ACADVL UTP4 CAPN1 KPRP NUP214 SBDS RPL7A APP RECQL ARAF HNRNPD MTREX PRIM1 NCAPH SMARCA4 SCRIB GNL3 TOR1AIP2 ZC3H11A PELO SLC25A11 INF2 LIG1 PRDX1 UBA1 SLC16A3 AP2B1 PCNA NUP205 HDAC1 VPS26A JUP HEATR1 GNAI3 RPL21 AIMP2 UHRF1 PCCA PSMD1 PPME1 EEF2 ACAD9 PYGB DDX1 NUP155 USP48 EIF3E PLA2G4A MCM7 TMEM209 POLR1B CLINT1 TIMM44 CANX PHF6 YARS1 COPG2 MCM4 P4HA2 BCCIP OXCT1 DOCK5 FLOT1 PSMC2 PSMD2 EFTUD2 TNPO3 RPL3 AGPS USP9X ATP1A1 PLEKHA2 SLC29A1 COPB1 MSTO1 VPS35 DDX20 TARS1 CTTN NOL9 MRPS27 ABCE1 CORO1B PFKP NPEPPS HSP90B1 LASP1 ACLY PRPF4 RPS12 PLOD3 MAT2A SF3B3 MADD POLR1A KPNA3 HCFC1 ADNP XPOT ENO1 GCDH FNDC3A DHX30 CUL2 RPS9 MDH2 EIF3G MAGED2 CDC42BPB FHL2 SUPT6H DDX47 LMO7 SUPT16H STT3A UCHL5 ACSL4 G3BP2 PES1 TCP1 GOLGA5 IPO7 ETF1 GRAMD1B G3BP1 AXL RPL9 ROCK2 PC STAT1 LRRC40 MRE11 VDAC3 ILF2 CTR9 CCDC47 LDHB RBM39 CHORDC1 SMC3 PLAA NKRF SRPRA SNRNP200 YWHAQ P3H1 OTUB1 PLOD2 HSPA5 FLII TLN1 KIF2C TARDBP PCID2 SMCHD1 BMS1 FEN1 TOP2B RPL10A AHCTF1 HACD3 SEC31A USP7
